Source: Rummagene, which extracts columns of genes from supplementary tables. Genes are given as human symbols even where the study used another organism, and not in the table's order.

Genes (5): PHF5A SF3B1 SF3B2 SF3B4 SF3B5
Column: mmc8.xlsx-No_of_interactingproteins-Unnamed_2
Caption: Multimedia component 7A survey of interacting protein partners for yeast and human SF3b proteins. Table S7A provides the details of total number of interacting protein partners for SF3b proteins and table S7B in sheet 2 lists their names

Genes (39): BUD13 BUD31 CDC40 CDC5L CWC15 CWC22 CWC27 DHX15 DHX16 LSM2 LSM3 LSM4 LSM5 LSM6 LSM7 LSM8 MSL1 NAP1L3 NCBP2 PLRG1 PRPF19 PRPF3 PRPF31 SF3A1 SF3A2 SF3A3 SF3B1 SF3B3 SLU7 SNIP1 SNRNP200 SNRPD1 SNRPD2 SNRPD3 SNU13 SYF2 TMEM171 TXNL4A XAB2
Column: mmc8.xlsx-List_ofproteins-Unnamed_1

Genes (109): ALYREF BUD13 BUD31 CD2BP2 CDC40 CDC5L CRNKL1 CWC15 CWC22 CWC27 DDX23 DDX42 DDX46 DDX5 DHX15 DHX16 DHX38 DHX9 EFTUD2 EIF4A3 HNRNPA0 HNRNPA1 HNRNPA2B1 HNRNPA3 HNRNPC HNRNPD LSM2 LSM3 LSM4 LSM5 LSM6 LSM7 LSM8 MAGOH MTREX NCBP1 NCBP2 PCBP2 PHF5A PLRG1 POLR2A POLR2C POLR2J PPIE PPIH PPIL1 PPIL3 PPIL4 PPIL6 PRPF19 PRPF3 PRPF31 PRPF4 PRPF40A PRPF40B PRPF6 PRPF8 RBM17 RBM22 RBM25 RBM7 RBM8A RBMX RBMX2 RNF113A RNPC3 SART1 SF1 SF3A1 SF3A2 SF3A3 SF3B1 SF3B3 SF3B4 SF3B5 SF3B6 SLU7 SMNDC1 SNRNP200 SNRPA SNRPA1 SNRPB SNRPB2 SNRPC SNRPD1 SNRPD2 SNRPD3 SNRPE SNRPF SNRPG SNRPN SNU13 SNW1 SRRM1 SRRM2 SRRT SRSF11 SRSF9 SYF2 TCERG1 TRA2B TXNL4A U2AF2 WBP4 XAB2 YBX1 ZCRB1 ZMAT5 ZRSR2
Column: mmc8.xlsx-List_ofproteins-Unnamed_2

Genes (37): BUD13 BUD31 CDC40 CDC5L CWC15 CWC22 CWC27 DHX16 LSM2 LSM3 LSM7 LSM8 MSL1 NAP1L3 NCBP2 PLRG1 POLR2C POLR2I POLR2J PRPF19 PRPF3 PRPF31 SF3A1 SF3A2 SF3A3 SF3B2 SF3B3 SNIP1 SNRNP200 SNRPD1 SNRPD2 SNRPD3 SNU13 SYF2 TMEM171 TXNL4A XAB2
Column: mmc8.xlsx-List_ofproteins-Unnamed_3

Genes (117): BCAS2 BUD13 BUD31 CCAR1 CCDC97 CD2BP2 CDC40 CDC5L CRNKL1 CWC15 CWC22 CWC25 CWC27 DDX23 DDX42 DDX46 DDX5 DHX15 DHX16 DHX38 DHX9 EFTUD2 EIF4A3 FUS HNRNPA0 HNRNPA1 HNRNPA2B1 HNRNPA3 HNRNPC HNRNPD HNRNPK HNRNPM HNRNPR HSPA8 IK LSM2 LSM3 LSM4 LSM5 LSM6 LSM7 LSM8 LUC7L MAGOH MFAP1 MTREX NCBP1 NCBP2 PHF5A PLRG1 POLR2I PPIE PPIH PPIL1 PPIL3 PPIL4 PPIL6 PRPF19 PRPF3 PRPF31 PRPF38A PRPF4 PRPF40A PRPF6 PRPF8 PUF60 RBM22 RBM25 RBMX RBMX2 RNPC3 RNPS1 SART1 SF1 SF3A1 SF3A2 SF3A3 SF3B1 SF3B2 SF3B4 SF3B5 SF3B6 SMNDC1 SMU1 SNRNP200 SNRNP40 SNRPA SNRPA1 SNRPB SNRPB2 SNRPC SNRPD1 SNRPD2 SNRPD3 SNRPE SNRPF SNRPG SNRPN SNU13 SNW1 SRRM1 SRRM2 SRRT SRSF1 SRSF2 SRSF7 SYF2 TRA2B TXNL4A U2AF2 USP39 WBP4 XAB2 YBX1 ZCRB1 ZMAT2 ZMAT5
Column: mmc8.xlsx-List_ofproteins-Unnamed_4

Genes (101): ALYREF BCAS2 BUD13 BUD31 CD2BP2 CDC40 CDC5L CHERP CRNKL1 CWC15 CWC22 CWC27 DDX23 DDX42 DDX46 DDX5 DHX15 DHX16 DHX38 DHX9 EFTUD2 EIF4A3 ELAVL1 ELAVL2 FUS HNRNPA0 HNRNPA1 HNRNPA2B1 HNRNPA3 HNRNPC HNRNPD HNRNPF HNRNPH1 HNRNPUL1 LSM2 LSM3 LSM4 LSM5 LSM6 LSM7 LSM8 NCBP2 PHF5A PLRG1 POLR2I PPIE PPIH PPIL1 PPIL3 PPIL4 PPIL6 PRPF19 PRPF3 PRPF31 PRPF4 PRPF40A PRPF6 PRPF8 RBM22 RBM25 RBMX RNPC3 SART1 SF1 SF3A1 SF3A2 SF3A3 SF3B1 SF3B2 SF3B3 SF3B5 SF3B6 SLU7 SMNDC1 SNRNP200 SNRPA SNRPA1 SNRPB SNRPB2 SNRPC SNRPD1 SNRPD2 SNRPD3 SNRPE SNRPF SNRPG SNRPN SNU13 SNW1 SRRM1 SRRM2 SRSF6 SYF2 TCERG1 TRA2B TXNL4A U2AF2 WBP4 XAB2 ZCRB1 ZMAT5
Column: mmc8.xlsx-List_ofproteins-Unnamed_6

Genes (29): BUD13 BUD31 CDC40 CDC5L CWC15 CWC22 DHX16 LSM2 LSM7 MSL1 NAP1L3 NCBP2 PLRG1 PRPF19 SF3A1 SF3A2 SF3A3 SF3B3 SF3B4 SNIP1 SNRNP200 SNRPD1 SNRPD2 SNRPD3 SNU13 SYF2 TMEM171 TXNL4A XAB2
Column: mmc8.xlsx-List_ofproteins-Unnamed_7

Genes (91): ALYREF BUD13 BUD31 CD2BP2 CDC40 CDC5L CRNKL1 CWC15 CWC22 CWC27 DDX23 DDX42 DDX46 DDX5 DHX15 DHX16 DHX38 DHX9 EFTUD2 EIF4A3 HNRNPA0 HNRNPA1 HNRNPA2B1 HNRNPA3 HNRNPC HNRNPD IK LSM2 LSM3 LSM4 LSM5 LSM6 LSM7 LSM8 MFAP1 PHF5A PLRG1 POLR2I PPIE PPIH PPIL1 PPIL3 PPIL4 PPIL6 PRPF19 PRPF3 PRPF31 PRPF38A PRPF4 PRPF40A PRPF6 PRPF8 RBM22 RBMX2 RNPC3 SART1 SF1 SF3A1 SF3A2 SF3A3 SF3B1 SF3B2 SF3B3 SF3B4 SF3B5 SF3B6 SMU1 SNRNP200 SNRNP40 SNRPA SNRPA1 SNRPB SNRPB2 SNRPD1 SNRPD2 SNRPD3 SNRPE SNRPF SNRPG SNRPN SNU13 SNW1 SRRM2 SYF2 TRA2B TXNL4A U2AF2 WBP4 XAB2 YBX1 ZMAT2
Column: mmc8.xlsx-List_ofproteins-Unnamed_8

Genes (28): BUD13 BUD31 CWC27 LSM2 LSM3 LSM4 LSM5 LSM6 LSM7 LSM8 MSL1 PHF5A PLRG1 PRPF19 PRPF3 PRPF31 SF3A1 SF3A2 SF3A3 SF3B3 SNIP1 SNRNP200 SNRPD1 SNRPD2 SNRPD3 SNU13 TMEM171 TXNL4A
Column: mmc8.xlsx-List_ofproteins-Unnamed_9

Genes (83): BUD13 BUD31 CCDC97 CDC40 CDC5L CRNKL1 CWC15 CWC22 CWC27 DHX15 DHX16 DHX38 DHX9 EFTUD2 HNRNPA0 HNRNPA1 HNRNPA2B1 HNRNPA3 HNRNPC HNRNPD IK LSM2 LSM3 LSM4 LSM5 LSM6 LSM7 LSM8 MFAP1 PHF5A PLRG1 PPIE PPIH PPIL1 PPIL3 PPIL4 PPIL6 PRPF19 PRPF3 PRPF31 PRPF38A PRPF4 PRPF6 PRPF8 RBM22 RBMX2 RNPC3 SART1 SF1 SF3A1 SF3A2 SF3A3 SF3B1 SF3B2 SF3B3 SF3B4 SF3B6 SMNDC1 SMU1 SNRNP200 SNRNP40 SNRPA SNRPA1 SNRPB SNRPB2 SNRPD1 SNRPD2 SNRPD3 SNRPE SNRPF SNRPG SNRPN SNU13 SNW1 SRRM2 SYF2 TRA2B TXNL4A U2AF2 WBP4 XAB2 ZCRB1 ZMAT2
Column: mmc8.xlsx-List_ofproteins-Unnamed_10

Genes (30): BUD13 BUD31 CDC40 CWC15 CWC27 LSM2 LSM3 LSM4 LSM5 LSM6 LSM7 LSM8 MSL1 PLRG1 PRPF19 PRPF3 PRPF31 SF3A1 SF3A2 SF3A3 SF3B3 SF3B5 SNIP1 SNRNP200 SNRPD1 SNRPD2 SNRPD3 SNU13 TMEM171 TXNL4A
Column: mmc8.xlsx-List_ofproteins-Unnamed_11

Paper: PMC8714771
